Paper: PMC10663177
Gene lists read by software from the paper's tables and supplementary files (Rummagene). Names were converted to human gene symbols, whatever the organism studied; row order is not kept.

Column: 109_2023_2367_MOESM1_ESM.docx-4-Gene_symbol
Caption: bioinformatic pipeline for the identification of known and novel miRNAs detailed in Supplementary Data **1**  Supplementary file1 (DOCX 1028 KB)
Genes (50): SOS2, ITGA5, PPARD, REV3L, TRAM2, MAP3K4, CNOT4, SLC39A6, USP28, SNAPIN, PLPP4, STAMBP, WNT1, MAPK9, ATP7A, PHLDB2, ACTC1, RAB12, CCT6A, BAX, ANKIB1, HECTD1, MECP2, SMAD4, NFKB1, FMN1, LHFPL2, MORC3, GFPT2, ATXN1, PMEPA1, MCOLN2, DNAJC27, UHRF1, B4GALT7, CNEP1R1, MET, ZCCHC2, SLC7A11, PTAR1, GAS1, BAZ2B, ROCK1, SESN3, ZIC5, HIVEP1, PIK3CD, BCL11A, MYLIP, FXR1
